Source: Rummagene, which extracts columns of genes from supplementary tables. Genes are given as human symbols even where the study used another organism, and not in the table's order.

Genes (33): TP53, CBL, PRPF40B, ETV6, EZH2, PHF6, ASXL1, U2AF2, U2AF1, FLT3, ZRSR2, CBLB, SF3B1, PRPF8, PTEN, RUNX1, SF3A1, NPM1, BRAF, PTPN11, CDKN2A, KDM6A, TET2, DNMT3A, NRAS, KRAS, ATRX, LUC7L2, SF1, SRSF2, JAK2, GNAS, WT1
Column: v1.xml-Table_1-Unnamed_0

Paper: PMC3748432
